Paper: PMC11277469
Source: Rummagene, which extracts columns of genes from supplementary tables. Genes are given as human symbols even where the study used another organism, and not in the table's order.

Column: ijms-25-07740.nxml-Table_2-SIRTs
Genes (7): SIRT5, SIRT6, SIRT1, SIRT7, SIRT3, SIRT2, SIRT4
